Paper: PMC12540687
Gene lists read by software from the paper's tables and supplementary files (Rummagene). Names were converted to human gene symbols, whatever the organism studied; row order is not kept.

Column: 41408_2025_1376_MOESM1_ESM.docx-0-Unnamed_0
Genes (23): KIT, RUNX1, EZH2, DNMT3A, ASXL1, SRSF2, U2AF1, IDH1, JAK2, IDH2, CALR, MPL, TP53, CSF3R, ZRSR2, CEBPA, TET2, NRAS, CBL, PTPN11, KRAS, SF3B1, ETV6
